Gene lists read by software from the paper's tables and supplementary files (Rummagene). Names were converted to human gene symbols, whatever the organism studied; row order is not kept.

Genes (6): BAG6 C6orf47 CLIC1 GPANK1 MSH5 PRB3
Column: 520_2022_Article_7422.pdf-2-Unnamed_1; 520_2022_Article_7422.nxml--Unnamed_0
Caption: The Cronbach’s alpha coefficient for the GAD-7 was 0.9**2**  Cronbach alpha and correlation coefficient of different items on the GAD-7 scaleG1G2G3G4G5G6G7

Paper: PMC9631608
